Paper: PMC11500092
Source: Rummagene, which extracts columns of genes from supplementary tables. Genes are given as human symbols even where the study used another organism, and not in the table's order.

Column: 41467_2024_53556_MOESM3_ESM.xlsx-S12-_assoc_adherence_-_pharma-Unnamed_2
Genes (5): CYP2C9, ABCG2, SLCO1B1, CYP2D6, CYP2C19
